Source: Rummagene, which extracts columns of genes from supplementary tables. Genes are given as human symbols even where the study used another organism, and not in the table's order.

Genes (5): A2M, ANPEP, CES5A, ITIH4, TF
Column: JSAP-64-3-s002.docx-4-Unnamed_0
Caption: Mean differences and 95% confidence intervals for these comparisons may be found in Data **S1**  Data S1: Pilot experiment to determine an optimal methodology for the isolation of feline uEVs  Click here for additional data file

Genes (7): ANXA11, ANXA5, ANXA7, CD81, HSPA8, PDCD6IP, SDCBP
Column: JSAP-64-3.nxml--Family
Caption: In total, **3**  Membrane proteins originating from the nephron identified in the feline uEV proteomePODXLSGLT1SLC12A1SLC12A3AQP2

Genes (5): AQP2, PODXL, SLC12A1, SLC12A3, SLC5A1
Column: JSAP-64-3.nxml--Identified_protein
Caption: In total, **3**  Membrane proteins originating from the nephron identified in the feline uEV proteomePODXLSGLT1SLC12A1SLC12A3AQP2

Paper: PMC10084206
